Paper: PMC9484164
Gene lists read by software from the paper's tables and supplementary files (Rummagene). Names were converted to human gene symbols, whatever the organism studied; row order is not kept.

Column: 12951_2022_1624_MOESM1_ESM.docx-0-Table_S1_Primers_of_targeted_genes
Caption: (qRT‐PCR) according to the previous protocol. The primers used were listed in (Additional file **1**)  Additional file 1. Figure S1. MSC-EVs promoted the anabolic metabolism of NP cells. Figure S2. The expression of Vasorin in EVs. Figure S3. Fabrication and characterization of FEC hydrogel. Figure S4. NP cells were cultured with EVs, EVs@FEC or FEC at specific time points. Table S1. Primers of targeted genes. Table S2. Sequences of siRNAs
Genes (5): ACAN, COL2A1, GAPDH, MMP13, MMP3
